Source: Rummagene, which extracts columns of genes from supplementary tables. Genes are given as human symbols even where the study used another organism, and not in the table's order.

Genes (6): ZEB1, SRCIN1, TRPM4, FOXO4, HMGA2, GAB1
Column: 12935_2023_Article_3105.nxml--Target_gene
Caption: integrin. MiR-150 is involved in EMT by regulating related TFs and signaling pathways (Table **2**)  miR-150 is known as a modulator of epithelial-mesenchymal transition in various cancerZEB1HMGA2FOXO4c-MybEP300 and CREB1TRPM4SRCIN1[42][43][44]GAB1

Paper: PMC10625198
